Paper: PMC11775223
Gene lists read by software from the paper's tables and supplementary files (Rummagene). Names were converted to human gene symbols, whatever the organism studied; row order is not kept.

Column: 41467_2024_54676_MOESM4_ESM.xlsx-Supplementary_Data_3-Unnamed_4
Genes (1283): AAMP AARS1 ABHD17C ABHD5 ABHD6 ABI2 ABRACL ABRAXAS2 ABTB1 ACAA2 ACADM ACADVL ACBD5 ACSL1 ACSL3 ACSM2A ACSM2B ACTB ACTC1 ACTG1 ACTR3C ACVR1 ADAM9 ADAMTS8 ADGRB3 ADI1 ADIPOR2 ADM ADRB1 ADRB2 AFG3L2 AGFG2 AGO2 AKAP9 ALDOA ALG2 ALG3 ALKAL2 ALOX12 AMOTL1 ANAPC16 ANKRA2 ANKRD13C ANKRD17 ANKRD29 ANKS1B ANO2 ANXA11 ANXA7 APBB3 APCDD1 APEX2 APOC4 APOO AQP11 ARAP2 AREG ARGLU1 ARHGEF28 ARL1 ARL15 ARL2 ARL3 ARL4A ARL6IP1 ARMC12 ARMC8 ARPC1B ARPC3 ARPC5L ARPP19 ARRB2 ARRDC3 ART3 AS3MT ASCC2 ASPH ASPN ATG16L1 ATG4A ATG4B ATG5 ATP1B1 ATP1B2 ATP6V0E1 ATP6V1F ATP6V1G2 ATXN7L2 B3GALT2 B4GALT1 BAMBI BBIP1 BCAR3 BCAT2 BCL2L11 BCLAF3 BDH2 BECN1 BEST3 BET1 BFAR BHLHE22 BICC1 BID BIN2 BLCAP BLOC1S2 BLOC1S6 BLTP1 BMP6 BMPER BNIP3L BOD1 BOLA3 BRINP1 BTAF1 BTBD10 BTBD3 BTG1 BTG3 C17orf100 C17orf78 C19orf38 C1QTNF3 C1orf21 C1orf210 C2CD4C C3orf18 C3orf38 C3orf80 C4orf36 C4orf46 C6orf47 C8orf44-SGK3 C8orf58 C9orf40 CA1 CA7 CA8 CABCOCO1 CADM1 CALD1 CALM2 CAMK2N1 CAMK2N2 CAPN10 CAPN5 CAPRIN2 CAPZA2 CAPZB CASP7 CAST CASZ1 CBFB CBLN4 CBX2 CBX4 CC2D2B CCDC126 CCDC28A CCL1 CCL2 CCL7 CCL8 CCND1 CCNE1 CCNE2 CCNG2 CCNJ CCNL2 CCR3 CCT3 CCT5 CCT6A CD151 CD164 CD247 CD69 CDC34 CDC37L1 CDC42 CDC42SE1 CDC42SE2 CDC6 CDCA4 CDK1 CDK4 CDKN1B CDKN2AIP CEBPB CENPQ CEP76 CERCAM CFAP45 CFDP1 CFL2 CHAC1 CHCHD10 CHEK1 CHFR CHMP3 CHN1 CHODL CHP1 CHP2 CHST1 CHST2 CHST7 CHSY1 CIAPIN1 CIBAR1 CILP CITED2 CITED4 CLDN11 CLDN12 CLIP1 CLK1 CLK4 CLPX CLTC CLU CMTM6 CNEP1R1 CNIH1 CNOT7 CNTD1 COA8 COIL COMMD8 COQ2 COTL1 COX7A2L COX8C COXFA4 CPNE2 CPPED1 CPZ CRCT1 CREBZF CREG1 CRIPT CROT CRYBG3 CSRNP2 CTNNBIP1 CTSA CTSH CTSK CXADR CXCL13 CXCL14 CXCL8 CYB5A CYP26A1 DALRD3 DBF4 DBR1 DCAF6 DCDC2 DDB2 DDHD1 DDIAS DDTL DDX19B DENND10 DERL2 DESI1 DGCR6L DIAPH3 DIPK2A DKK3 DLAT DLG4 DLGAP1 DMRT3 DNA2 DNAJB4 DNAJB9 DNAJC1 DNAJC24 DNAJC25 DNAJC25-GNG10 DNAJC4 DNAJC7 DNAL4 DNASE2 DOCK7 DORIP1 DPH2 DPH3 DPY30 DRAM2 DRGX DSEL DSPP DSTN DUS1L DUS2 DUS3L DUSP10 DUSP2 DUSP5 DYNC1LI2 DYNLL2 DYRK1B E2F2 E2F5 E2F6 EBP ECI2 EDARADD EEF1B2 EFCAB14 EGLN3 EHF EIF1AD EIF2D EIF3J EIF4EBP1 ELOVL3 EMC4 EN1 EN2 ENHO ENPEP ENPP4 ENPP5 ENSA ENY2 EOMES EPC1 EPHX4 EPS8 ERGIC2 ERMP1 ESRRA ETNK1 EVA1A EVA1C EVX2 EZH1 EZH2 F3 FAM107B FAM162B FAM177A1 FAM193B FAM20C FAM219B FAM222B FAM76A FAM78B FAM81A FAP FBXL5 FBXO28 FBXO38 FBXO48 FBXO9 FBXW4 FBXW7 FEM1C FGF1 FGF11 FGF2 FICD FJX1 FKBP15 FKBP1B FKBP3 FNIP1 FOSL1 FOSL2 FOXD3 FOXJ3 FOXQ1 FOXS1 FRAT2 FRMD6 FRMD8 FRZB FST FUBP1 FUT8 FXYD2 GABARAPL1 GADD45A GAL3ST4 GALNT1 GALNT13 GAREM1 GARRE1 GBA2 GBX2 GCNT1 GDE1 GEMIN7 GINM1 GLIPR2 GLIS1 GLOD5 GLRA1 GMDS GMFB GMNC GNAI3 GNAO1 GNB2 GNB5 GNE GNG10 GNG13 GNG2 GNG5 GNPTAB GOLPH3L GPM6A GPR180 GPR37 GPR52 GPR6 GRAMD2B GRIPAP1 GSTK1 GTF2A2 GUCY1A1 H2AJ H3-3A H3C11 HAND1 HAND2 HAPSTR1 HAUS8 HBP1 HDIP1 HEATR6 HELLS HERPUD1 HERPUD2 HHEX HHIP HINFP HMBS HMGA1 HMGA2 HNF1B HNRNPD HNRNPH2 HNRNPH3 HOMER1 HOXA2 HOXA5 HOXA9 HOXB1 HOXB13 HOXB2 HOXB3 HOXD8 HPGD HPRT1 HRCT1 HS3ST1 HS3ST5 HSBP1 HSD11B1 HSD17B11 HSP90B1 HSPA1B HSPA8 HSPE1-MOB4 HTATIP2 IAPP IDH1 IER2 IER3IP1 IFNG IGF1 IGSF1 IKBKB IL10 IL11 IL1RAPL2 IL34 ILK IMPDH1 INSIG1 INSM1 IRF1 IRF8 IRF9 ISM2 JAM2 JAZF1 JOSD1 JPT1 KALRN KANK1 KAT2B KATNBL1 KBTBD4 KCNA4 KCNIP1 KCNIP2 KCNK10 KCNK2 KCNN4 KCNS3 KCTD19 KDSR KGD4 KHDRBS3 KIAA1328 KIAA2013 KIF21A KIF23 KIFBP KLF1 KLF2 KLF3 KLF4 KLF7 KLHDC8B KLHL20 KLK5 KMT2E KPNA2 LAMA3 LAMTOR5 LBH LCOR LDOC1 LEF1 LEPROT LFNG LGALSL LGI1 LHX2 LHX8 LHX9 LIMD2 LIN28B LIPT2 LMBR1L LONRF1 LONRF3 LOXL2 LPXN LRIG3 LRP1 LRRC1 LRRC10B LRRC40 LRRC58 LRRK2 LRRTM1 LSM10 LTAP1 LYRM1 LYSET LYSMD3 LYVE1 LZIC MAB21L1 MAGI1 MAGT1 MAL MAN2A1 MAP3K10 MAP4K3 MAP7D1 MAPK12 MAPK14 MAPKAPK5 MAPRE1 MAPRE3 MARCHF11 MARCHF4 MARCKSL1 MASTL MB21D2 MBD2 MCL1 MCOLN2 MDC1 MDK MDM4 MED17 MED26 MED28 MED6 MED8 MEIS1 MEMO1 MEOX2 MEST METAP2 METTL27 MIA3 MID1IP1 MIDN MIMS1 MITF MIX23 MKNK1 MMGT1 MNT MOB4 MOSMO MRPL34 MRPS25 MRS2 MS4A2 MSMO1 MSRA MTCP1 MTERF4 MTFMT MTMR10 MTRES1 MTX2 MXD1 MYB MYCN MYLIP MYO5A MYZAP N4BP1 NAALADL1 NABP1 NACC2 NAGK NAIF1 NAP1L5 NAPG NCK1 NDFIP2 NDP NDRG3 NDUFA3 NDUFAF4 NECAP1 NECAP2 NEFM NEK10 NEK3 NEMP2 NEU1 NFE2L2 NFIL3 NFXL1 NGF NHLRC3 NIT2 NKAPD1 NKIRAS1 NKX2-2 NKX2-3 NKX2-4 NKX6-1 NME4 NNAT NOCT NOG NPL NPLOC4 NPNT NPPC NR2F2 NR3C1 NR4A2 NRAS NRBF2 NRIP3 NRL NRN1 NRSN1 NSF NT5C1B NT5C1B-RDH14 NTF3 NTN4 NUP35 NUP62CL NUS1 NXPH2 OAZ3 ODC1 OIP5 OMG ONECUT1 ORMDL3 OSBPL9 OSM OSR1 OSTF1 OTOR OTUB1 OVOL2 P3H3 P4HA1 PAAF1 PABIR3 PABPC1 PALM PALM3 PAN3 PANK2 PAPSS2 PAQR9 PARP16 PAX6 PAX9 PBX3 PC PCCB PCDH8 PCDHA11 PCDHA3 PCDHAC2 PCOLCE2 PCSK6 PCTP PDCD10 PDCD1LG2 PDCD4 PDCD6 PDSS1 PEA15 PEX11B PEX13 PFKFB3 PFKM PFKP PFN2 PGAM1 PGF PGM2 PGRMC2 PIK3CB PIP4P2 PITPNA PITX2 PKDCC PKIA PKP4 PLAAT3 PLAG1 PLEKHA3 PLEKHA5 PLEKHB2 PLEKHF2 PLIN3 PLOD2 PLOD3 PLP2 PLPP1 PMAIP1 PMEPA1 PMPCB PNN PNOC PNPLA2 POFUT3 POLR3F POLR3G POMP PON2 POU5F1 POU6F1 PPARG PPCS PPFIA1 PPFIBP2 PPID PPIL3 PPM1D PPP1R11 PPP1R21 PPP1R37 PPP1R3F PPP1R9A PPP3R1 PRAF2 PRDM4 PRDM8 PRDX6 PRKAA2 PRKCD PRKCH PRNP PRPF40A PRR15 PRR16 PRRG1 PRRG4 PRXL2A PSAP PSMA4 PSMB11 PSMB8 PSMD7 PSME3 PSPH PSTPIP2 PTBP1 PTBP3 PTH PTHLH PTPDC1 PTPMT1 PTPN12 PTPN3 PTPN9 PTPRR PTTG1IP PURA PURG PUS3 PWP1 PXK PXT1 QDPR QTRT2 RAB10 RAB11A RAB11B RAB11FIP5 RAB23 RAB27A RAB32 RAB34 RAB35 RAB4B RAB5A RAB5IF RAB9A RAD17 RAI2 RALA RAMAC RAP1A RAP1B RAP2C RAPGEF4 RASA1 RASD1 RASGEF1B RASL11B RBAK RBM17 RBM24 RBM33 RBM6 RBPMS RBPMS2 RCAN1 RCN2 RDH14 REEP3 RELA REV1 RFFL RFK RFXANK RGL3 RGMA RGMB RGS14 RGS3 RGS4 RHBDF2 RHBDL1 RHEBL1 RHO RHOA RHOC RHOG RHPN2 RIPPLY3 RIT1 RLF RNF103-CHMP3 RNF11 RNF128 RNF138 RNF141 RNF146 RNF170 RNF181 RNF183 RNF2 RNF4 RNFT1 RNH1 RPA3 RPGR RPIA RPL15 RPL36A-HNRNPH2 RPRD1A RPRM RRAD RRAGD RRAS RS1 RSPO3 RSRC2 RSRP1 RTCA RTKN RTL8B RTN1 RUFY3 RWDD2B RWDD4 RYR1 S1PR1 SALL1 SALL4 SAMD10 SAR1B SCAMP3 SCML1 SCML2 SCN9A SCRG1 SDC2 SDF2L1 SDHC SEC22A SELENOK SEMA3A SEMA4B SEMA4D SEMA7A SEPTIN2 SERINC2 SERINC3 SERP1 SERTAD1 SERTAD2 SERTAD3 SFT2D2 SFT2D3 SGCE SGK1 SGK3 SGTB SH2D1A SH3BP5 SH3D19 SH3TC2 SHISA4 SHKBP1 SHOX SIAH2 SIAH3 SIRPA SIRT4 SIX1 SIX3 SIX4 SIX6 SKOR1 SKP1 SLAIN1 SLAIN2 SLC10A3 SLC10A7 SLC16A1 SLC16A13 SLC20A2 SLC25A16 SLC25A32 SLC26A6 SLC2A14 SLC2A4RG SLC30A3 SLC30A5 SLC31A2 SLC35A1 SLC35B3 SLC35D2 SLC35G1 SLC37A4 SLC38A2 SLC39A9 SLC44A5 SLC50A1 SLC66A3 SLC67A2 SLC6A6 SLC71A1 SLC7A10 SLIT2 SLITRK6 SMAD6 SMAD7 SMARCA2 SMARCAD1 SMARCD2 SMCO4 SMIM14 SMIM15 SMIM3 SMOC1 SNAI2 SNAP25 SNAPC1 SNCG SNF8 SNN SNRNP48 SNRPC SNTB1 SNX2 SNX24 SNX6 SOCS1 SORBS1 SOWAHB SPAG7 SPARC SPART SPMIP6 SPOCK2 SPRED1 SPRYD3 SPRYD4 SPSB4 SPTSSA SQSTM1 SREK1 SRM SRP19 SRPRA SRSF7 SSH1 SSR1 STAC STAM STARD3NL STC2 STK33 STOM STRADB STRIP2 STT3A STX2 STX3 STX6 STYX SUCLA2 SUCLG2 SUPT20H SVIP SWAP70 SWSAP1 SYBU SYCN SYCP1 SYNGR3 SYS1 SZRD1 TADA1 TAF13 TAFA1 TAOK2 TAOK3 TARBP1 TASL TBC1D17 TBC1D20 TBC1D9B TBPL1 TBX22 TBXA2R TCERG1 TCF21 TCF23 TCF3 TCF7L2 TCTA TDRKH TECTB TEF TEX26 TFEB TFRC TGFA TGFB1I1 TGFBR2 TGIF1 TGIF2-RAB5IF THAP2 THBS3 THRSP TICAM2 TIMCC TIMM17A TIMM8B TIPARP TLCD3A TMC7 TMED1 TMED10 TMED2 TMED7-TICAM2 TMEM100 TMEM106B TMEM109 TMEM120B TMEM128 TMEM134 TMEM145 TMEM161B TMEM165 TMEM167A TMEM170B TMEM184B TMEM185A TMEM229A TMEM234 TMEM250 TMEM255A TMEM267 TMEM41A TMEM50B TMEM68 TMEM74B TMEM87B TMF1 TMOD3 TMPRSS11F TMUB2 TNFAIP3 TNFAIP8 TNFRSF21 TNFSF13B TNFSF9 TOB1 TOMM34 TOMM6 TOP1 TOR2A TOR3A TP53 TP53BP2 TPD52 TPM1 TPR TPST2 TRA2B TRAPPC14 TRAPPC6B TRAPPC8 TRIAP1 TRIM3 TRIM45 TRIM55 TRIM71 TRIP10 TRPC3 TRPV6 TSC1 TSC22D4 TSEN54 TSG101 TSLIG3A TSLIG3B TSN TSPAN3 TTC13 TTC19 TTC9C TTPA TUSC2 TVP23B TXNIP UAP1 UBC UBE2B UBE2D1 UBE2D2 UBE2D3 UBE2E1 UBE2I UBE2J1 UBE2V2 UBE2Z UBE4B UBTD2 UBXN4 UCHL3 UCK1 UCK2 UCN2 UEVLD UFM1 UGCG UGP2 ULK2 UPP2 UQCC1 URI1 USP24 USP25 USP28 USP3 USP33 USP48 UXS1 VAMP2 VAMP3 VCF1 VEGFA VEZT VGLL4 VIM VMP1 VPS4B VPS54 VSNL1 VSTM5 VSX1 VXN WASL WDR37 WDR5 WEE1 WIPI2 WNT3A WNT7A WTAP XIAP YAF2 YIF1A YRDC YTHDC1 YWHAH ZBTB12 ZBTB18 ZBTB20 ZBTB34 ZBTB4 ZCWPW2 ZDHHC1 ZDHHC13 ZDHHC16 ZDHHC18 ZDHHC6 ZFAND4 ZFAND5 ZFP14 ZFP82 ZFPL1 ZFPM2 ZFYVE21 ZFYVE9 ZMAT2 ZMPSTE24 ZNF2 ZNF266 ZNF267 ZNF281 ZNF283 ZNF410 ZNF449 ZNF470 ZNF471 ZNF594 ZNF622 ZNF644 ZNF654 ZNF699 ZNF706 ZNF740 ZNF772 ZNF777 ZNF780B ZNF800 ZSCAN29

Column: 41467_2024_54676_MOESM4_ESM.xlsx-Supplementary_Data_5-Supplementary_Data_5_Primer_information_of_RT-qPCR
Genes (24): ACKR4 CCL2 CCL24 CCL5 CCL8 CCR4 CCR5 CD200R1 CD274 CTLA4 CXCL10 CXCL14 CXCR5 GSDMD HAVCR2 IDO1 LAG3 MLKL NLRP3 PDCD1LG2 RIPK1 RIPK3 SPP1 TREM2

Column: 41467_2024_54676_MOESM4_ESM.xlsx-Supplementary_Data_6-Unnamed_1
Genes (120): ABCA1 ANGPTL4 ARL4A BST2 C2 C3 CCL2 CCL5 CCL8 CD14 CD300C CD36 CIDEC CISH CMPK2 CSF1R CTSB CTSC CTSL CXCL10 CXCL14 CXCL2 CYP7A1 DNAI3 DNAJB1 DPYS DSC2 EGR2 EIF2AK2 EMP1 ENDOV EPCAM EPSTI1 FABP5 FBXO39 FKBP5 FLNA FN1 FUNDC1 GGH GHSR GIMAP4 GPNMB HERC5 HERC6 HK3 HPS5 HSPA5 HSPA6 HSPH1 HTRA1 ID2 IFI44 IFI44L IFI6 IFIH1 IFIT1 IFIT2 IFIT5 IFITM3 IRF7 ISG15 ISG20 ISOC1 JCHAIN KLF2 LAP3 LGALS3BP METRNL MSR1 MT-ND3 MT-ND6 MT1A MX1 MX2 NCF4 NMI OAS1 OAS2 PARP12 PARP14 PDIA4 PLIN2 PLTP PLVAP PML PNP POLR2K PON1 PPBP PRNP RGS4 RHOB ROGDI ROPN1L RSAD2 S100A2 S100A6 SAMD9 SCARB2 SIGLEC1 SLC25A33 SMPD1 SORL1 SPP1 SRSF2 ST14 STAT1 TAP1 TCN1 THBS1 TMEM154 TMEM156 TNNI2 TRIM22 UBE2L6 USP18 VMP1 ZFP36L1 ZNFX1

Column: 41467_2024_54676_MOESM6_ESM.xlsx-Supp_Fig_4-CCL2
Genes (7): CCL5 CCL8 CCR4 CCR5 CXCL10 CXCR5 TREM2

Column: 41467_2024_54676_MOESM6_ESM.xlsx-Supp_Fig_5-PD1
Genes (7): CD200R1 CD274 CTLA4 HAVCR2 IDO1 LAG3 PDCD1LG2

Column: 41467_2024_54676_MOESM6_ESM.xlsx-Supp_Fig_36-Caspase-3
Genes (9): ACKR4 CCL24 CXCL14 GSDMD MLKL NLRP3 RIPK1 RIPK3 SPP1
